Gene lists read by software from the paper's tables and supplementary files (Rummagene). Names were converted to human gene symbols, whatever the organism studied; row order is not kept.

Genes (38): AGT, APOD, APP, CALM1, CAPN3, CAPRIN1, CLTB, CLU, CNP, ENPP2, FOSB, GABBR1, GFAP, GNAO1, GPM6B, GRIA1, HLA-DRB1, LAMP2, MAG, MBP, MOBP, MST1, NTRK2, PLP1, PMP22, PPP3CB, PSMB2, PSMB7, RPS10, RTN1, SDC2, SEPTIN4, SLC25A3, SOX9, SYT11, TF, UGT8, YWHAH
Column: v1.xml-Table_1-REGION

Paper: PMC2593736
